Paper: PMC12319254
Gene lists read by software from the paper's tables and supplementary files (Rummagene). Names were converted to human gene symbols, whatever the organism studied; row order is not kept.

Column: main.nxml-Table_1-Gene_marker
Genes (43): CD3E CCR8 STAT1 KIR2DL1 FOXP3 CTLA4 TBX21 CD79A STAT6 CSF1R LAG3 CD8B CCR4 CD274 MS4A4A ITGAM CD4 CD68 CCL2 VSIG4 MT-CO2 KIR2DS4 CD163 GATA3 STAT5B GZMB IFNG CD3D CCR7 KIR3DL1 NOS2 ITGAX IRF5 TGFB1 STAT4 CD8A CD2 CXCR4 CD1C CD19 NRP1 CD86 IL10
